Source: Rummagene, which extracts columns of genes from supplementary tables. Genes are given as human symbols even where the study used another organism, and not in the table's order.

Genes (167): ST8SIA4, TNFSF13B, CD53, TIMD4, AKAP5, PARP15, LYZ, LILRB1, CD96, THEMIS, CCRL2, IKZF3, IGSF6, CXCR4, ABCD2, DNAJC5B, BANK1, POU2F2, CR1, KLRK1, SAMD3, JCHAIN, IRAG2, ZBTB32, VCAM1, HK3, AOAH, KCNA3, C3AR1, MNDA, CXCL13, ZNF831, RGS18, SAMSN1, GPR18, PTPN22, HAVCR2, FCRL2, TNFRSF17, DOCK2, CR2, SIGLEC10, CALCRL, TFEC, SNX20, APBB1IP, FCRL3, FCGR3A, CD300A, GIMAP2, SSTR3, CD79A, MS4A1, PLA2G7, RCSD1, TNFSF8, CEACAM21, SLAMF7, P2RX5, CD52, PTPN6, LILRA1, LILRB2, FCRL1, MS4A4A, CD84, SIGLEC7, GIMAP4, CYTIP, P2RY10, SLC8A1, TLR7, LAX1, FCRL5, GIMAP7, RHOH, TRAT1, VCAN, BTLA, TAGAP, TASL, NCR3, C16orf54, CALHM6, SRGN, CD28, CD69, BIN2, TTC24, CD1D, NCKAP1L, FCER2, CD180, CSF2RB, FLI1, P2RY8, CD300LF, IL7R, TNFRSF13B, ZEB1, LILRB4, GPR171, CRTAM, ITK, PIK3AP1, SP140, PLEK, SLA, EVI2B, FCER1G, TCF4, PLAC8, TREML2, CD19, SIRPB2, GPR65, CD86, ADAM28, SLC7A7, SCIMP, CASS4, TMEM156, PTGER2, CD38, CYBB, TMEM150B, ARL11, GAB3, TLR8, LAPTM5, CD72, GIMAP6, IL2RA, TLR10, LTB, TNFAIP8, FYB1, CD200R1, EAF2, LAIR1, ALOX5, CYSLTR1, CD226, CD80, PIK3CG, ARHGAP25, RAC2, TOX2, SH2D1A, PIM2, GIMAP8, CD300C, GPR174, CORO1A, PLA2G2D, C1QC, GIMAP5, CARMIL2, CD79B, GBP4, BTK, PTPRC, PNOC, VPREB3, VNN2, MS4A6A, GPR183
Column: CAM4-10-4710-s001.csv--mRNA
Caption: were obtained from 68 DE miRNAs, 81 DE lncRNA, and 1285 DE mRNAs (Table **S1**)  Table S1  Click here for additional data file

Paper: PMC8290234
